Source: Rummagene, which extracts columns of genes from supplementary tables. Genes are given as human symbols even where the study used another organism, and not in the table's order.

Genes (5): ANO5 DYSF FKRP SGCA SGCB
Column: s12883-014-0154-7.pdf-2-Gene; s12883-014-0154-7-S2.docx-0-Gen
Caption: exons and adjacent intron regions detected the mutation p.(Arg758Lys) in two of them (Table **2**)  Additional file 2: Table S2.Mutations and pathological-clinical findings identified in Czech LGMD2I, 2D, 2L, 2B, and 2E probands  Click here for file

Paper: PMC4145250
